Paper: PMC11934775
Source: Rummagene, which extracts columns of genes from supplementary tables. Genes are given as human symbols even where the study used another organism, and not in the table's order.

Column: 13046_2025_3369_MOESM2_ESM.xlsx-Table_S6-Table_S6; 13046_2025_3369_MOESM2_ESM.xlsx-Table_S6-Gene_Set_Enrichment_Analysis
Genes (13): AMPD3 AREG DAPP1 FGFBP1 LAD1 LAMA3 LAMC2 MST1R SDR16C5 SEMA4B SH2D3A TGFA TMEM45B

Column: 13046_2025_3369_MOESM2_ESM.xlsx-Table_S6-Unnamed_8; 13046_2025_3369_MOESM2_ESM.xlsx-Table_S6-Unnamed_9
Genes (13): ADAM19 CALD1 GLIPR1 MATN2 MYL9 NUAK1 RSU1 SERPINE1 SGK1 TAGLN TGFB2 TIMP3 TPM1

Column: 13046_2025_3369_MOESM2_ESM.xlsx-Table_S6-Unnamed_16; 13046_2025_3369_MOESM2_ESM.xlsx-Table_S6-Unnamed_17
Genes (51): ADA2 ADAMTS3 ADCYAP1R1 ANO1 BANK1 BCL2A1 BTC CCL20 CLSTN3 CRYAA CYP2J2 CYTIP DCBLD2 EGFL7 EVI2A FBXO4 G0S2 GBA3 GPR3 GRIP2 HBEGF HOXD11 HROB HSD11B1 HTR7 IGSF1 IL13RA2 IL23A ITGA2 JAK3 KIAA1549L KIF5C MAGEA6 MMP1 MT3 NELL2 NRP1 OGDHL OR2B6 POLM PRKG2 RELN RNASE1 SARM1 SDCCAG8 SH2D2A SLCO4A1 SLCO5A1 TSPAN1 ZBTB48 ZNF749

Column: 13046_2025_3369_MOESM2_ESM.xlsx-Table_S6-Unnamed_25; 13046_2025_3369_MOESM2_ESM.xlsx-Table_S6-Unnamed_26
Genes (40): ATP12A BIRC3 CEACAM1 CFAP43 CXCL2 CXCL3 CYB5R2 ESM1 GPR37L1 GULP1 HAS2 HSD11B1 HSD17B2 IGFBP3 IL13RA2 IL2RG KCNJ14 KCNK15 KCNK3 KIF5A LYL1 MACF1 MMP10 MMP9 OPRPN PDE2A PPP1R15A PRRX1 S100A5 SAMD14 SNAP25 SPON2 SPRY2 STC1 STX1A TAGLN3 TNFAIP3 TRAF1 USH2A WNT16

Column: 13046_2025_3369_MOESM2_ESM.xlsx-Table_S6-Unnamed_33; 13046_2025_3369_MOESM2_ESM.xlsx-Table_S6-Unnamed_34
Genes (43): ACOX2 AHSG ARHGAP24 BANK1 CAMK2B CBX4 CEL DNM1 ENG ETV5 FEZ1 HROB IL10RA IL7R ITGA2 KHDC1 KIAA1549L LAPTM5 LIMD2 LIN7B LRCH1 MAP3K1 MMP11 MMP17 MYO7B NBEA NXPH3 PCDHA2 PLCH2 PLLP POPDC2 REEP2 STRN SV2C SYNE3 SYT5 TEC TG THSD4 TPK1 TWIST1 VEGFC YPEL1
